Paper: PMC3774267
Gene lists read by software from the paper's tables and supplementary files (Rummagene). Names were converted to human gene symbols, whatever the organism studied; row order is not kept.

Column: v1.xml-Table_1-Unnamed_2
Genes (27): BCL2L1, CRP, CSF1R, CSF2RB, CXCL9, FCGR1A, HMGA1, IFNAR1, IL10RA, IL20, IL2RG, IL4, IL6ST, IRF1, ISG15, JUN, MMP3, OAS1, OSM, PDGFRA, PTPRC, SH2B1, SLA2, SOCS2, SOCS3, SOCS5, TYK2

Column: v1.xml-Table_2-Unnamed_2
Genes (12): ADRB1, AGTR1, BCL2L1, CALCRL, CCL2, CYP19A1, DRD2, FOS, JUN, OPRK1, PIK3CG, PTGS2
